Paper: PMC12379411
Source: Rummagene, which extracts columns of genes from supplementary tables. Genes are given as human symbols even where the study used another organism, and not in the table's order.

Column: 13071_2025_Article_7004.nxml-Table_1-Genes
Genes (8): SOCS3 SOCS1 IL10 MRC1 UBC CD86 GAPDH IL4
